Source: Rummagene, which extracts columns of genes from supplementary tables. Genes are given as human symbols even where the study used another organism, and not in the table's order.

Genes (119): ABCB11, ACTN2, ADGRB3, ADH4, AGPAT2, AGTR2, ALOX5, ARF1, ARHGAP21, ARHGEF7, ATM, ATOX1, BIRC5, BMI1, BRCA1, C4B, CAPZB, CBX2, CCL14, CD247, CHEK1, COL1A1, COPS5, CSNK2B, DBR1, DCDC2, DDR1, DEDD, DKC1, DMAP1, DPP4, E2F1, EGLN1, EIF4A3, ELF3, ELOC, EXOC2, FATE1, FCER1G, FKBP8, GGPS1, GPSM1, GRB2, GUCY1A2, H3-3B, HERC3, HNRNPH2, HOXD13, ID3, IFNB1, IFNG, IKBKB, IL19, IRAK1, IRF4, IRS2, ITCH, JUN, KLF4, LEF1, LY96, LYL1, MAGEB1, MAP3K7, MAPK8, MMP7, MTX1, NAPA, NFKBIB, OPRD1, PAFAH1B2, PAK1, PCSK1N, PEBP1, PHB1, PHF8, PIK3CD, PPP1CA, PPP1R15A, PROX1, PRPSAP1, QPCTL, RING1, RIPK1, RPL4, RPL6, RPS21, RSRC1, RUNX3, RUVBL1, RUVBL2, RXRB, S100A12, S100A4, SERPINB6, SFTPD, SHC1, SMAD4, SNCG, SNTA1, SOCS3, SPRY3, SRSF10, STAT6, STMN1, TAB2, TAP1, TBX21, TIFA, TLR4, TLR5, TNFRSF13B, TRAF3IP2, TRIM21, TSC1, UBA52, USF1, YWHAE, ZCCHC8
Column: Data_Sheet_2.XLSX-224_InnateDB-curated_interac-Query_Xref; Data_Sheet_2.XLSX-224_InnateDB-curated_interac-Query_Name
Caption: The full molecular interactions from both DEG datasets are listed in Tables S1 and **S2**  InnateDB-curated molecular interactions and associated DEG from chronic stage of Fasciola hepatica infection  Click here for additional data file

Genes (186): ABCB11, ACTN2, ADAMTS6, ADGRB3, ADH4, AGPAT2, AGTR2, AIMP1, ALOX5, ARF1, ARHGAP21, ARHGEF7, ATM, ATOX1, ATP5F1A, BATF, BCL2, BIRC5, BMI1, BRCA1, C1S, C4B, CALR, CAPZB, CARD11, CASP3, CBS, CBX2, CCDC149, CCL14, CCL22, CD247, CD300LB, CDC25A, CFAP410, CHEK1, CHEK2, CIRBP, CNBP, COL1A1, COPS5, COTL1, COXFA4, CSNK2B, DBR1, DCDC2, DDIT3, DDR1, DEDD, DEFB1, DKC1, DMAP1, DPP4, E2F1, E2F3, EGLN1, EIF4A3, ELF3, ELOC, EPAS1, EXOC2, FATE1, FCER1G, FKBP8, FOS, GCN1, GGPS1, GPSM1, GRB2, GUCY1A2, H3-3B, HERC3, HERC6, HLA-F, HNRNPH2, HOXD13, HSPA14, ID3, IFNG, IKBKB, IL19, IL20RB, IRAK1, IRF4, IRS2, ITCH, JUN, KLF4, LAPTM4B, LEF1, LITAF, LY96, LYL1, MAGEB1, MAP1LC3A, MAP3K7, MAPK3, MAPK8, MMP7, MST1R, MTX1, NAPA, NAT1, NFKBIB, NR3C1, OCLN, OGN, OPRD1, PAFAH1B2, PAK1, PCSK1N, PDIA3, PDLIM3, PEBP1, PHB1, PHF11, PHF8, PIK3CD, PLIN3, PLRG1, PPARGC1A, PPP1CA, PPP1R15A, PRKAB1, PRKX, PROX1, PRPSAP1, PSKH1, QPCTL, RAB40C, RAC1, RAD21, RCAN1, RFX2, RING1, RIPK1, RPL4, RPL6, RPS21, RPSA, RSRC1, RUNX3, RUVBL1, RUVBL2, RXRB, RYBP, S100A12, S100A4, SERPINB3, SERPINB6, SFTPD, SHC1, SKP2, SMAD4, SMU1, SNCG, SNTA1, SNW1, SOCS3, SPRY3, SRPK2, STAT6, STIP1, STMN1, STX4, TAB2, TAP1, TAX1BP1, TBL1Y, TBX21, TIFA, TLR1, TLR4, TLR5, TNFRSF13B, TRAF3IP2, TRIM21, TRIM25, TSC1, UBA52, UNC5CL, UPF1, USF1, XRN2, YWHAE, ZCCHC8
Column: Data_Sheet_2.XLSX-186_DEG_invol_in_225_interact-Hum_Ensembl_ID; Data_Sheet_2.XLSX-186_DEG_invol_in_225_interact-Gene_Name

Genes (219): ACTB, ACTG1, AGO2, ALOX5AP, APBB1IP, ARHGDIA, ARHGEF7, ARL1, ATF2, BCL2, BRCA1, BTG2, BTK, CANX, CAPN2, CAPZB, CASP8, CBL, CBX5, CCNA2, CCNC, CCR6, CCS, CD2, CD247, CD3G, CD40, CD74, CDC50A, CDK1, CEBPA, CEBPD, CEBPG, CFL1, CFLAR, CHUK, CMSS1, CNPY3, COPS5, COX7A2, CREBBP, CREM, CSF2RB, CSF3R, CTNNA1, CTSK, CX3CR1, CYTH1, DBR1, DNAJA3, DOK1, DVL2, E2F1, ECH1, EFNA5, ENG, ETS1, FADD, FAS, FCER2, FGR, FOXP3, GFI1, GNA13, GPR18, GSN, GTF2B, GZMA, HABP4, HACL1, HCK, HDAC1, HLA-DRA, HSP90B1, HSPA1A, HSPA1L, HSPA5, HSPA6, HSPA8, HSPB1, HSPD1, IFIH1, IFNG, IKBKB, IL10, IL10RA, IL16, IL1A, IL23A, IL4, IL7R, ILF2, IRAK1, IRAK4, IRF2, IRF3, IRF4, IRF5, IRF7, IRF8, ITGAM, JUN, KLF6, KXD1, LAT, LCK, LCP2, LY86, LYL1, MALT1, MAP3K7, MAP4K1, MAPK14, MAPK3, MAPRE1, MCL1, MEFV, MIA3, MTOR, MXD1, MYB, MYBPC2, NCF1, NCF2, NCK1, NDUFS3, NFATC1, NFATC2, NFKBIB, NFKBIZ, NKAPD1, NOD2, NOS2, NOTCH1, NR1H2, NSFL1C, PARK7, PDCD10, PDIA6, PHB1, PIAS3, PIBF1, PIM2, PLCG2, PPARD, PPP6C, PRDM1, PRDX2, PRDX3, PRKCA, PRKCB, PRKCD, PRKCZ, PROX1, PSMA5, PSTPIP1, PTPN1, PTPN7, PTPRC, PURA, PYCARD, RACK1, RAP1A, RB1, RBL1, RELA, RELB, RFX5, RORC, RPS3, RPS6KB1, SCD, SFN, SH3KBP1, SIRT1, SLC11A1, SLU7, SNX27, SP1, SP100, SPN, SQSTM1, SRC, STAG2, STAT4, TAGLN2, TAP1, TBK1, TBP, TCF3, TIA1, TLR4, TLR5, TNF, TNFAIP3, TNFRSF1A, TP53, TPM3, TPM4, TRADD, TRAF3, TRAF3IP2, TRAF5, TREM1, TRIM26, TRIM37, TRIM38, TRIM39, TUBA1C, TUBA4A, TUBB, TUBB4A, TXN, VAV1, VDR, YWHAB, YWHAQ, YWHAZ, ZAP70
Column: Data_Sheet_1.XLSX-458_Interac_immunity-Query_Xref
Caption: < 0.05. The full molecular interactions from both DEG datasets are listed in Tables **S1**  InnateDB-curated molecular interactions and associated DEG from acute stage of Fasciola hepatica infection  Click here for additional data file

Genes (220): ACTB, ACTG1, AGO2, ALOX5AP, APBB1IP, ARHGDIA, ARHGEF7, ARL1, ATF2, BCL2, BRCA1, BTG2, BTK, CANX, CAPN2, CAPZB, CASP8, CBL, CBX5, CCNA2, CCNC, CCR6, CCS, CD2, CD247, CD3G, CD40, CD74, CDC50A, CDK1, CEBPA, CEBPD, CEBPG, CFL1, CFLAR, CHUK, CMSS1, CNPY3, COPS5, COX7A2, CREBBP, CREM, CSF2RB, CSF3R, CTNNA1, CTSK, CX3CR1, CYTH1, DBR1, DNAJA3, DOK1, DVL2, E2F1, ECH1, EFNA5, ENG, ETS1, FADD, FAS, FCER2, FGR, FOXP3, GFI1, GNA13, GPR18, GSN, GTF2B, GZMA, HABP4, HACL1, HCK, HDAC1, HLA-DRA, HSP90B1, HSPA1A, HSPA1L, HSPA5, HSPA6, HSPA8, HSPB1, HSPD1, IFIH1, IFNG, IKBKB, IL10, IL10RA, IL16, IL1A, IL23A, IL4, IL7R, ILF2, IRAK1, IRAK4, IRF2, IRF3, IRF4, IRF5, IRF7, IRF8, ITGAM, JUN, KLF6, KXD1, LAT, LCK, LCP2, LY86, LYL1, MALT1, MAP3K7, MAP4K1, MAPK14, MAPK3, MAPRE1, MCL1, MEFV, MIA3, MTOR, MXD1, MYB, MYBPC2, NCF1, NCF2, NCK1, NDUFS3, NFATC1, NFATC2, NFKBIB, NFKBIZ, NKAPD1, NOD2, NOS2, NOTCH1, NR1H2, NSFL1C, PARK7, PDCD10, PDIA6, PHB1, PIAS3, PIBF1, PIM2, PLCG2, PPARD, PPP6C, PRDM1, PRDX2, PRDX3, PRKCA, PRKCB, PRKCD, PRKCZ, PROX1, PSMA5, PSTPIP1, PTPN1, PTPN7, PTPRC, PURA, PYCARD, RACK1, RAP1A, RB1, RBL1, RELA, RELB, RFX5, RORC, RPS3, RPS6KB1, SCD, SFN, SH3KBP1, SIRT1, SLC11A1, SLU7, SNX27, SOD2, SP1, SP100, SPN, SQSTM1, SRC, STAG2, STAT4, TAGLN2, TAP1, TBK1, TBP, TCF3, TIA1, TLR4, TLR5, TNF, TNFAIP3, TNFRSF1A, TP53, TPM3, TPM4, TRADD, TRAF3, TRAF3IP2, TRAF5, TREM1, TRIM26, TRIM37, TRIM38, TRIM39, TUBA1C, TUBA4A, TUBB, TUBB4A, TXN, VAV1, VDR, YWHAB, YWHAQ, YWHAZ, ZAP70
Column: Data_Sheet_1.XLSX-458_Interac_immunity-Query_Name

Genes (334): ABHD2, ACTB, ACTG1, ACVRL1, AGO2, ALOX5AP, APBB1IP, APC, APP, ARHGDIA, ARHGEF7, ARL1, ARL4A, ATF1, ATF2, ATF3, ATG3, BANK1, BCKDK, BCL2, BCL2A1, BCL2L11, BRCA1, BTG2, BTK, C18orf54, CAMLG, CANX, CAPN1, CAPN2, CAPZB, CARD11, CASP8, CBL, CBX5, CCL2, CCL20, CCL22, CCNA2, CCNC, CCR6, CCS, CCT5, CD2, CD200, CD247, CD3G, CD40, CD68, CD69, CD74, CD9, CDC50A, CDK1, CDK6, CEBPA, CEBPD, CEBPE, CEBPG, CFL1, CFLAR, CHUK, CIITA, CMSS1, CNPY3, COPB1, COPG1, COPS5, COX7A2, CREBBP, CRELD2, CREM, CSF1R, CSF2, CSF2RB, CSF3R, CSNK2B, CTNNA1, CTSK, CUX2, CX3CR1, CXCL8, CYP1A1, CYTH1, CYTIP, DBNL, DBR1, DNAJA3, DOK1, DVL2, E2F1, ECH1, EFNA5, ELL2, ENG, ERBIN, ETS1, FADD, FAS, FCER2, FGR, FKBP4, FLOT1, FOXP3, FYB1, GABPB1, GAPDH, GFI1, GMFB, GNA13, GPR18, GSN, GTF2B, GZMA, HABP4, HACL1, HBEGF, HCK, HDAC1, HLA-DRA, HSP90B1, HSPA1A, HSPA1L, HSPA5, HSPA6, HSPA8, HSPB1, HSPD1, IFIH1, IFNAR2, IFNG, IFT20, IGBP1, IKBKB, IL10, IL10RA, IL16, IL1A, IL21R, IL23A, IL27, IL4, IL6, IL6ST, IL7R, ILF2, ILF3, IRAK1, IRAK4, IRF2, IRF3, IRF4, IRF5, IRF7, IRF8, ITGAM, ITGAX, ITGB2, ITGB7, JUN, KAT2B, KAT8, KLF4, KLF6, KPNB1, KXD1, LAT, LCK, LCP2, LGALS1, LTA, LY86, LY96, LYL1, MALT1, MAP3K1, MAP3K11, MAP3K7, MAP3K8, MAP4K1, MAPK1, MAPK14, MAPK3, MAPKAP1, MAPRE1, MCL1, MEFV, MIA3, MS4A1, MTOR, MXD1, MYB, MYBPC2, NCF1, NCF2, NCF4, NCK1, NCOA6, NCOR1, NDUFS3, NFATC1, NFATC2, NFKBIA, NFKBIB, NFKBIZ, NKAPD1, NLRP12, NOD2, NOS2, NOTCH1, NQO2, NR1H2, NR1H3, NSFL1C, PARK7, PDCD10, PDCD1LG2, PDCD6IP, PDIA6, PHB1, PIAS3, PIBF1, PIK3CG, PIM2, PLCG2, PLIN3, PLK4, PPARD, PPP6C, PRC1, PRDM1, PRDX2, PRDX3, PRKCA, PRKCB, PRKCD, PRKCZ, PROX1, PSMA5, PSMB10, PSTPIP1, PTPN1, PTPN7, PTPRC, PURA, PYCARD, RABGEF1, RACK1, RAD23A, RALY, RAP1A, RB1, RBL1, RBL2, RBM4, RBPJ, RELA, RELB, RFX5, RLIM, RNF216, RORC, RPS3, RPS6KB1, RXRA, SCD, SFN, SH3KBP1, SIRT1, SKAP1, SLC11A1, SLU7, SNX27, SOD1, SP1, SP100, SPC25, SPN, SQSTM1, SRC, STAG2, STAT4, SUZ12, TAB1, TAGLN2, TAP1, TBK1, TBP, TCF3, TCF4, TERT, TGFB1, TIA1, TLN1, TLR1, TLR10, TLR4, TLR5, TLR6, TNF, TNFAIP3, TNFRSF13C, TNFRSF1A, TNFSF13B, TNIP3, TP53, TPM3, TPM4, TRADD, TRAF3, TRAF3IP2, TRAF5, TREM1, TRIM26, TRIM37, TRIM38, TRIM39, TSC2, TUBA1C, TUBA4A, TUBB, TUBB4A, TUBB6, TXN, TYROBP, USP2, VAV1, VDR, WBP11, YWHAB, YWHAQ, YWHAZ, ZAP70, ZFP36L1
Column: Data_Sheet_1.XLSX-336_DEG_in_458_interac_immun-Hum_Ensembl_ID

Genes (330): ABHD2, ACTB, ACTG1, ACVRL1, AGO2, ALOX5AP, APBB1IP, APC, APP, ARHGDIA, ARHGEF7, ARL1, ARL4A, ATF1, ATF2, ATF3, ATG3, BANK1, BCKDK, BCL2, BCL2A1, BCL2L11, BRCA1, BTG2, BTK, C18orf54, CAMLG, CANX, CAPN1, CAPN2, CAPZB, CARD11, CASP8, CBL, CBX5, CCL2, CCL20, CCL22, CCNA2, CCNC, CCR6, CCS, CCT5, CD2, CD200, CD247, CD3G, CD40, CD68, CD69, CD74, CD9, CDC50A, CDK6, CEBPA, CEBPD, CEBPE, CEBPG, CFL1, CFLAR, CHUK, CIITA, CMSS1, CNPY3, COPB1, COPG1, COPS5, COX7A2, CREBBP, CRELD2, CREM, CSF1R, CSF2, CSF2RB, CSF3R, CSNK2B, CTNNA1, CTSK, CUX2, CX3CR1, CYP1A1, CYTH1, CYTIP, DBNL, DBR1, DNAJA3, DOK1, DVL2, E2F1, ECH1, EFNA5, ELL2, ENG, ERBIN, ETS1, FADD, FAS, FCER2, FGR, FKBP4, FLOT1, FOXP3, FYB1, GAPDH, GFI1, GMFB, GNA13, GPR18, GSN, GTF2B, GZMA, HABP4, HACL1, HBEGF, HCK, HDAC1, HLA-DRA, HSP90B1, HSPA1A, HSPA1L, HSPA5, HSPA6, HSPA8, HSPB1, HSPD1, IFIH1, IFNAR2, IFNG, IFT20, IGBP1, IL10, IL10RA, IL16, IL1A, IL21R, IL23A, IL27, IL4, IL6, IL6ST, IL7R, ILF2, ILF3, IRAK1, IRAK4, IRF2, IRF3, IRF4, IRF5, IRF7, IRF8, ITGAM, ITGAX, ITGB2, ITGB7, KAT2B, KAT8, KLF4, KLF6, KPNB1, KXD1, LAT, LCK, LCP2, LTA, LY86, LY96, LYL1, MALT1, MAP3K1, MAP3K11, MAP3K7, MAP3K8, MAP4K1, MAPK1, MAPK14, MAPK3, MAPKAP1, MAPRE1, MCL1, MEFV, MIA3, MS4A1, MT-ND6, MTOR, MXD1, MYB, MYBPC2, NCF1, NCF2, NCF4, NCK1, NCOA6, NCOR1, NDUFS3, NFATC1, NFATC2, NFKBIA, NFKBIB, NFKBIZ, NKAPD1, NLRP12, NOD2, NOS2, NOTCH1, NQO2, NR1H2, NR1H3, NSFL1C, PARK7, PDCD10, PDCD1LG2, PDCD6IP, PDIA6, PHB1, PIAS3, PIBF1, PIK3CG, PIM2, PLCG2, PLIN3, PLK4, PPARD, PPP6C, PRC1, PRDM1, PRDX2, PRDX3, PRKCA, PRKCB, PRKCD, PRKCZ, PROX1, PSMA5, PSMB10, PSTPIP1, PTPN1, PTPN7, PTPRC, PURA, PYCARD, RABGEF1, RACK1, RAD23A, RALY, RAP1A, RB1, RBL1, RBL2, RBM4, RBPJ, RELA, RELB, RFX5, RLIM, RNF216, RORC, RPS3, RPS6KB1, RXRA, SCD, SFN, SH3KBP1, SIRT1, SKAP1, SLC11A1, SLU7, SNX27, SOD1, SOD2, SP1, SP100, SPC25, SPN, SQSTM1, SRC, STAG2, STAT4, SUZ12, TAB1, TAGLN2, TAP1, TBK1, TBP, TCF3, TCF4, TERT, TGFB1, TIA1, TLN1, TLR1, TLR10, TLR4, TLR5, TLR6, TNF, TNFAIP3, TNFRSF13C, TNFRSF1A, TNFSF13B, TNIP3, TP53, TPM3, TPM4, TRADD, TRAF3, TRAF3IP2, TRAF5, TREM1, TRIM26, TRIM37, TRIM38, TRIM39, TSC2, TUBA1C, TUBA4A, TUBB, TUBB4A, TUBB6, TXN, TYROBP, USP2, VAV1, VDR, WBP11, YWHAB, YWHAQ, YWHAZ, ZAP70, ZFP36L1
Column: Data_Sheet_1.XLSX-336_DEG_in_458_interac_immun-Gene_Name

Genes (66): APP, ATF1, ATF2, BCL2, BRCA1, BTK, CASP8, CCNA2, CDK1, CFL1, CHUK, COPS5, CREBBP, CSNK2B, FADD, FAS, GAPDH, HSP90B1, HSPA8, HSPB1, HSPD1, IKBKB, IRAK1, IRAK4, IRF3, IRF7, ITGAM, ITGB2, JUN, LY96, MAP3K1, MAP3K7, MAPK1, MAPK14, MAPK3, NCF1, NCK1, NFKBIA, NFKBIB, NOD2, PDCD6IP, PRKCB, PRKCD, PTPRC, RACK1, RB1, RELA, RPS3, RXRA, SP1, SQSTM1, SRC, TAB1, TBK1, TLR1, TLR4, TLR6, TNF, TNFAIP3, TNFRSF1A, TP53, TRAF3, VAV1, YWHAB, YWHAQ, YWHAZ
Column: Data_Sheet_3.XLSX-Acute_stage_of_infection-Unnamed_1
Caption: we extracted a subnetwork that contained all nodes involved in these five pathways (Table **S3**)  DEG information of TLR3/TLR4 associated subnetwork extracted from network of acute and chronic stages of Fasciola hepatica infection  Click here for additional data file

Genes (30): BATF, BCL2, BRCA1, COPS5, DDIT3, FOS, GRB2, HSPA14, IKBKB, IRAK1, IRF4, IRS2, JUN, LY96, MAP3K7, MAPK3, MAPK8, NFKBIB, PPP1R15A, PRKAB1, RAD21, RIPK1, RPS21, RPSA, RUVBL1, SNCG, TAB2, TLR1, TLR4, UBA52
Column: Data_Sheet_3.XLSX-Chronic_stage_of_infection-Unnamed_1

Paper: PMC5403899
